Paper: PMC9216415
Source: Rummagene, which extracts columns of genes from supplementary tables. Genes are given as human symbols even where the study used another organism, and not in the table's order.

Column: main.nxml--Tracer_target
Caption: PVRIG,93 SLAMF7,94 VISTA,95 LXR96 and 4-1BB (See Figure 1 for potential immune targets. See **Table 1**)  Human studies for immuno-PET imaging in cancerCD8CTLA-4HSV-1 thymidine kinase geneIDOIL2LAG3PD-1PD-L1T-cell activation
Genes (6): CD8A CTLA4 IDO1 IL2 LAG3 CD274
